Gene lists read by software from the paper's tables and supplementary files (Rummagene). Names were converted to human gene symbols, whatever the organism studied; row order is not kept.

Genes (1544): A1BG A2M A2ML1 AADACL2 ABCA9 ABCC5 ABHD15 ABR ACBD3 ACOXL ACSL3 ACSL6 ACTA2 ACTR3 ACVR2B ADAMTS19 ADAMTS9 ADAMTSL4 ADARB2 ADD3 ADGRA1 ADGRD1 ADGRF5 ADGRL1 ADGRL3 ADIPOQ ADIRF ADNP ADORA2A ADPGK AFAP1 AGAP2 AGBL1 AGBL4 AGBL5 ALDH1A2 ALDH1A3 ALDH1L1 ALG13 ALG14 ALKBH3 ALOX12 ANK2 ANKRD33B ANKRD34C ANKRD44 ANKRD65 ANO1 ANO3 AP1G2 AP4B1 APOA1 APOBEC3B AQP2 AQP4 AQP5 ARAP1 ARF4 ARHGAP15 ARHGAP26 ARHGAP28 ARHGAP29 ARHGAP31 ARHGAP42 ARHGAP44 ARHGAP5 ARHGEF17 ARHGEF18 ARHGEF19 ARHGEF2 ARHGEF26 ARHGEF3 ARHGEF35 ARHGEF4 ARHGEF7 ARMC2 ARMCX3 ARPP21 ARRDC1 ARRDC3 ARSD ASAH1 ASB15 ASB16 ASH1L ASIC4 ASMTL ASTN2 ATG10 ATOX1 ATP11A ATP13A4 ATP13A5 ATP1A1 ATP1B3 ATP2A1 ATP2B1 ATP2C2 ATP6V0E2 ATP6V1B1 ATXN1 ATXN2 ATXN7L3 B3GALT1 B3GALT5 B4GALT1 B4GALT4 BAALC BACE1 BACH1 BASP1 BAZ1A BAZ2B BBOX1 BCAN BCAR3 BCDIN3D BCL10 BCL2L1 BDNF BEAN1 BET1 BFSP2 BHLHE40 BICD1 BICRA BIRC6 BMAL2 BMF BMP7 BMP8B BNC2 BOK BRPF3 BRWD1 BSG BSN BTBD3 BTBD9 BTG3 BTNL2 BZW1 C10orf67 C10orf71 C10orf95 C1QTNF1 C1QTNF7 C1QTNF9 C1RL C1orf167 C2 C2CD4D C4A C4B C5orf34 C6orf47 C8orf34 CA3 CACNA1C CACNA1G CACNA2D1 CACNA2D3 CACTIN CADM2 CADM3 CALCRL CALHM6 CALML3 CAMTA1 CAMTA2 CAPS2 CARD11 CARD8 CARNMT1 CARS1 CASK CATIP CAVIN2 CBLL1 CBR1 CBR3 CCDC13 CCDC148 CCDC18 CCDC183 CCDC28A CCDC39 CCDC90B CCL3 CCN2 CCN5 CCND2 CCNT2 CCNY CD101 CD109 CD200R1L CD27 CD300LD CD44 CD63 CD81 CDC42 CDH18 CDH23 CDH8 CDK5R2 CDK6 CDKN2B CDYL CEACAM16 CEACAM19 CEBPB CELF2 CENPN CEP250 CERS3 CERS6 CFAP20DC CFAP418 CFAP44 CFAP61 CFLAR CFTR CHL1 CHMP1B CHMP3 CHN2 CHODL CHRM3 CIRBP CKMT2 CLASP1 CLCA4 CLDN10 CLEC12A CLIP1 CLN8 CLRN1 CLSTN2 CLYBL CNIH3 CNOT10 CNPY2 CNTFR CNTN4 CNTNAP2 COA6 COL16A1 COL18A1 COL4A2 COL5A1 CORO1A CPB2 CPEB1 CPNE8 CPVL CREB3L2 CRPPA CRTC3 CSMD2 CSNK1G2 CSRP1 CSRP3 CTBP1 CTNNA1 CTNNA2 CTXN2 CXXC4 CXXC5 CYLD CYP1B1 CYP2U1 CYP4A22 CYP51A1 CYYR1 DAAM2 DAB1 DACT3 DAOA DARS1 DBH DBX2 DCHS1 DCST1 DCTN1 DCUN1D2 DDC DDIT4L DDN DDX11 DDX39B DDX59 DENND3 DENND5B DENND6A DEPDC1 DEPTOR DGUOK DHDDS DHRS4 DIAPH1 DIAPH2 DIAPH3 DICER1 DIO2 DIP2C DIRAS3 DIS3L DLG1 DLG2 DLG3 DLG5 DLGAP1 DLGAP2 DLGAP4 DLX6 DMD DMTF1 DNAAF3 DNAH17 DNAH8 DNAJB8 DNAJC27 DNAJC9 DNMBP DNMT3L DNPEP DOCK4 DOCK8 DOCK9 DPP10 DPP9 DPYD DRC11 DRC4 DSCAM DSEL DSG1 DSG2 DST DTD1 DTNB DUT DYNLRB2 DYRK3 E2F8 EAF1 ECE1 EDNRB EDRF1 EEF1A1 EFCAB14 EFCAB6 EFHD2 EGFLAM EGFR EGLN3 EHBP1 EHD4 EHHADH EHMT2 EIF1AX EIF1B ELAVL4 ELF3 ELFN1 ELMO1 ELN ELOA ELOVL2 EMC1 EML2 EML4 EML6 ENO1 ENOX1 ENTPD1 ENTPD3 EP300 EPB41L1 EPB41L4A EPC1 EPCIP EPHA1 EPHA2 EPHA5 EPN2 EPS15 ERCC8 ERICH3 ERICH6 ESAM ETS1 ETV5 ETV7 EVA1A EVX1 EXD2 EXOC3 EXOSC10 EXTL3 EZR F10 F11 FABP6 FAF1 FAM131B FAM135A FAM13A FAM13B FAM167A FAM170B FAM181A FAM222A FAM3D FAM53B FAM78B FANK1 FARP1 FARSA FBXL19 FBXO34 FBXW7 FER1L6 FEZF1 FGD5 FGF10 FGF12 FGF13 FGF14 FHAD1 FIBCD1 FKBP14 FKTN FLG FLNB FLNC FLVCR2 FMNL1 FMR1 FNDC1 FOCAD FOSL2 FOXC2 FOXD1 FOXD2 FOXD3 FOXG1 FOXN3 FOXO6 FOXP1 FOXP4 FREM2 FRMD3 FRMD6 FRMPD3 FRMPD4 FRY FSIP2 FTCD FUT8 FZD10 G2E3 GABARAPL1 GABPB1 GABRG3 GALNT16 GAS6 GASK1B GATA2 GATA3 GATA6 GBX2 GCC2 GDF5 GDNF GEMIN7 GFOD1 GINS4 GK GLIS2 GLIS3 GLYCTK GNA14 GNAO1 GNAS GNG12 GOLGA4 GORAB GP6 GPAT4 GPC5 GPC6 GPR158 GPR50 GPRC5D GRAMD1A GREM1 GRHL3 GRID1 GRIK1 GRK3 GRM3 GRM5 GRM7 GRM8 GRPEL2 GRTP1 GSN GSTCD GTF2I GTF3C2 GYG2 H1-10 HACL2 HAND2 HAS2 HCFC1 HDAC11 HDAC2 HDAC4 HDAC9 HDHD5 HEATR3 HEBP1 HECW2 HELZ HERPUD2 HEXA HEXIM2 HEY2 HHATL HHIP HID1 HIF1A HILPDA HIPK1 HLA-DQB1 HLA-F HLCS HLTF HLX HM13 HMGA2 HMGN3 HMMR HNF1A HNF4A HOMER3 HORMAD2 HOXA10 HOXA11 HOXC13 HPN HS3ST5 HS6ST2 HSD11B1 HSD17B1 HSD17B3 HSDL2 HSPA12A HSPA2 HTR2A HTR3E HTR5A HTT HUNK HYI ICA1 ID2 IDH1 IDI2 IER3 IER5L IFNG IFT74 IGBP1 IGF2 IGF2BP2 IGFBP7 IGFL2 IGSF11 IGSF21 IGSF22 IL12A IL1R1 IL20RB IL21 IL21R IL6 IL6R ILRUN INHBA INKA2 INO80 INO80D INSYN1 INTS6 INTS6L INTS9 IPO9 IQCF5 IQCH IQCJ-SCHIP1 IRAG1 IRF1 IRS4 IRX4 ISM1 ITCH ITFG1 ITFG2 ITGA2 ITGA6 ITGA9 ITGB2 ITGB5 ITGB8 ITIH4 ITPK1 ITPKB ITPRIP JAKMIP2 JAKMIP3 JARID2 JAZF1 JDP2 JMJD1C JRKL KANSL1 KANSL1L KAZN KBTBD11 KCNAB1 KCND3 KCNH7 KCNIP1 KCNIP2 KCNJ2 KCNJ6 KCNK15 KCNMA1 KCNMB2 KCNQ1 KCNQ2 KCNQ5 KCTD21 KDM4A KHDC1 KIAA1614 KIAA1671 KIAA2012 KIF1C KIF23 KIF25 KIF26B KIF5C KIF9 KIRREL3 KIZ KLC2 KLC4 KLF3 KLHL30 KLHL6 KLRK1 KMT2A KMT2E KRABD1 KRT10 KRT7 KRT73 KTN1 L1CAM L3MBTL2 L3MBTL4 LACTB2 LAMA4 LAMA5 LAMC1 LAMP5 LAMTOR5 LANCL1 LARGE1 LARS2 LATS2 LBX1 LBX2 LCMT1 LCT LDLRAD4 LEF1 LEMD1 LENG8 LGALS8 LGR4 LHFPL3 LHX5 LIF LIFR LILRB1 LIMD1 LIMS1 LIN28B LINGO1 LIPC LIPE LIX1 LIX1L LMCD1 LMF1 LMLN LMNTD2 LMO7 LMX1A LNX1 LOXL1 LPGAT1 LPP LRP1 LRP4 LRRC2 LRRC3B LRRC52 LRRC7 LRRTM4 LSAMP LURAP1L LY86 LYPLAL1 LYST LZTS1 MACC1 MACROD2 MADCAM1 MADD MAFA MAGEA4 MAGEA8 MAGI1 MAGI2 MAL2 MALT1 MAMDC2 MAP3K14 MAP3K20 MAP3K4 MAP3K5 MAP4K1 MAPK10 MAPKAPK5 MAPRE3 MAPT MARCHF11 MAST3 MAST4 MATN1 MBNL1 MCCC1 MCF2L MCHR2 MCM3AP MCM8 MCPH1 MCTP1 MDC1 MDN1 MECOM MED4 MED8 MEF2C MEIS1 MELTF MGAT3 MIA2 MID1IP1 MIF MIS18A MKLN1 MKNK1 MKX MLIP MME MMEL1 MMP2 MMP25 MMP9 MNX1 MORC1 MORC2 MORF4L2 MPPED2 MPRIP MRAP MRGPRF MRGPRG MRPL20 MRPL23 MRPS9 MRTFA MSANTD2 MSC MTMR3 MTOR MTUS2 MUC12 MUC5B MYADM MYB MYCBP2 MYCL MYG1 MYL12A MYL12B MYL6B MYLK MYO16 MYO18B MYO1B MYO3B MYOCD MYOM3 MYOZ3 MYRF MYT1L MZF1 NAALADL2 NADK2 NALCN NAPA NARF NAV2 NCAM1 NCBP2 NCF4 NCKAP5 NCOA7 NDFIP2 NDNF NDP NDST1 NDUFB2 NDUFV2 NEBL NECTIN1 NECTIN3 NECTIN4 NEURL1 NEUROG2 NEXN NFIA NFYC NGF NGFR NHERF1 NHS NIFK NINJ2 NKTR NKX2-1 NKX2-2 NLGN1 NLGN4Y NMBR NNT NOP14 NOP53 NPAS2 NPHP3 NPSR1 NPY2R NQO2 NR2F1 NR2F2 NREP NRG3 NRSN2 NRXN2 NTM NTRK3 NUCB1 NUP153 NUTM2A NUTM2B NXT1 OBI1 OBSCN OCIAD1 ODF2 OGFR OIP5 OOEP OPA1 OR2A1 OSBPL10 OSGEPL1 OSTM1 OSTN OTUD6B OTX2 OVCH1 OVOL1 OXCT1 OXR1 P3H2 P4HA2 P4HA3 PABPC1L2B PABPC4 PABPC5 PACRG PAK6 PALLD PAN3 PANK1 PANK2 PAPLN PAPPA PAQR5 PAQR9 PARD6G PARM1 PARP11 PAX8 PAXBP1 PAXIP1 PBX1 PCBP1 PCBP3 PCCA PCDH9 PCED1B PCF11 PCOLCE PCSK6 PCYT1B PDC PDCD4 PDE11A PDE2A PDE3A PDE4B PDE6B PDE9A PDK4 PDLIM7 PDYN PDZRN3 PEF1 PENK PEX5L PFN2 PGM5 PGR PHACTR2 PHACTR3 PHC2 PHEX PHKA1 PHKA2 PHLDA1 PHOX2B PIGO PIK3C2B PIK3CD PINK1 PITPNA PITPNM2 PITRM1 PITX1 PIWIL4 PKD1L1 PKIA PKN2 PKP4 PLA2G4C PLA2G4E PLBD1 PLCB2 PLCE1 PLCG1 PLCH1 PLCL2 PLCXD2 PLPPR5 PLS1 PLS3 PLSCR5 PLXNB3 POC1B POLH POPDC1 POT1 POTEF POTEH POU2F2 POU6F2 PPEF1 PPFIA2 PPIC PPM1F PPP1R12A PPP1R14B PPP1R15B PPP1R26 PPP1R35 PPP1R9A PPP3CB PPP4R1 PRC1 PRDM6 PRDM8 PRDX6 PRICKLE2 PRKAG1 PRKAG2 PRKAR1B PRKAR2A PRKAR2B PRKCA PRKCE PRKCH PRKCQ PRKCZ PRKG1 PRKG2 PRKX PRMT5 PROSER2 PROX1 PRPF31 PRPH PRR29 PRR7 PRRT3 PRRX2 PSD2 PSG8 PSMA3 PSMB8 PSMD6 PSMG3 PSPC1 PTCHD1 PTGES2 PTOV1 PTPRD PTPRG PTPRJ PTPRK PTPRN2 PTPRT PVR PXN PXT1 PYCARD R3HDML RAB11B RAB33B RAB5C RABGAP1L RAD21 RAD51 RAET1E RAI1 RALGPS2 RALY RAMP2 RAP2C RAPGEF4 RARA RASAL2 RASGRF2 RASSF1 RASSF8 RBM15 RBM25 RBM26 RBM38 RBM5 RBMS3 RBPMS RCC2 RCCD1 RDH10 REPIN1 RERE RERG RETREG1 RFX5 RGMB RGPD4 RGS5 RHOQ RHOXF1 RHPN1 RIOK2 RIPOR3 RMDN2 RMP64 RNASEH2B RNF103 RNF157 RNF185 RNF186 RNF207 RNF213 RNF217 RNF32 RNF43 ROPN1L ROR1 RORA RORB RPH3AL RPS6KA2 RPS6KB2 RRM1 RTCA RUFY1 RUNDC3A RUNX2 RUNX3 RUSC1 RUVBL1 RXYLT1 SACK1A SACK1C SACS SAMD12 SAMSN1 SAP30L SAPCD1 SATB1 SATB2 SBF2 SBNO1 SCAMP1 SCAND3 SCEL SCG5 SCN1A SCN9A SCOC SCP2D1 SCTR SCUBE1 SDAD1 SDCBP2 SDK1 SEC23A SEC24B SEC62 SEMA3B SEMA3F SEMA5A SEMA6A SEPSECS SEPTIN4 SERTAD3 SERTAD4 SETD4 SEZ6L SFTPD SGMS1 SGMS2 SGO1 SGSM3 SH3BP5 SH3PXD2A SH3RF3 SHANK2 SHROOM3 SIAH2 SIDT1 SIGLEC10 SIM1 SIPA1L1 SIRPG SIX3 SKAP1 SLC12A5 SLC12A9 SLC14A2 SLC16A1 SLC16A12 SLC18A2 SLC1A2 SLC24A3 SLC25A21 SLC25A25 SLC25A30 SLC25A34 SLC25A48 SLC25A5 SLC26A4 SLC26A5 SLC28A2 SLC2A9 SLC35F3 SLC38A2 SLC39A12 SLC41A3 SLC44A4 SLC4A8 SLC5A4 SLC6A1 SLC6A12 SLC6A17 SLC7A11 SLC7A14 SLC8A1 SLC9A3 SLC9A9 SLCO4A1 SLCO5A1 SLFNL1 SLIT1 SLIT3 SMAD1 SMAD5 SMARCA5 SMARCAL1 SMG7 SMIM10L2B SMIM15 SMYD3 SNAI3 SNAP25 SNAP47 SNCA SNED1 SNRK SNTG2 SNX10 SNX9 SOCS2 SORCS3 SORL1 SOX21 SOX5 SOX9 SP2 SPACA6 SPAG5 SPART SPATA13 SPATA17 SPATA3 SPCS3 SPIN4 SPINT1 SPNS2 SPON1 SPRY4 SPTBN1 SRD5A3 SREBF2 SRGAP2 SRGAP3 SRI SRRM2 SSBP3 SSTR5 ST3GAL3 ST3GAL5 ST3GAL6 ST7 ST8SIA6 STAG2 STARD13 STARD4 STARD7 STAT4 STAU2 STEAP2 STEAP3 STIM1 STIM2 STK24 STK32A STPG2 STPG3 STX18 STXBP5 SUCLA2 SUGCT SUPT4H1 SV2C SYBU SYN3 SYNE1 SYNGAP1 SYNM SYNPO2L SYNPR SYP SZT2 TAB2 TAB3 TACR3 TAF1A TAGAP TANK TAPT1 TAT TAX1BP1 TBC1D22A TBC1D26 TBC1D8 TBL1XR1 TBX18 TBX2 TBX3 TBX5 TCEAL3 TCERG1L TCF4 TDRKH TEDC2 TESC TET2 TEX26 TEX36 TFAP2A TFAP2E TFPI TGFB2 TGFB3 THAP7 THAP9 THBS1 THBS3 THBS4 THEM5 THOC3 THOC7 THRB THSD4 THUMPD3 THY1 TIAM1 TICAM2 TINAG TIPARP TLR8 TM4SF1 TM4SF19 TMC3 TMCC2 TMCO1 TMEFF2 TMEM108 TMEM132D TMEM139 TMEM147 TMEM202 TMEM212 TMEM220 TMEM254 TMEM26 TMEM44 TMEM51 TMEM72 TMEM82 TMEM92 TMEM9B TMLHE TMPO TMSB15B TMX4 TNFRSF10A TNFRSF14 TNK2 TNS1 TOB1 TONSL TP73 TPBGL TPM1 TPRG1 TPT1 TRAF3IP2 TRAM2 TRAPPC12 TRDN TRHDE TRIM31 TRIM52 TRIM67 TRIM7 TRMT2B TROAP TRPC7 TRPM2 TSBP1 TSC22D1 TSHZ3 TSKU TSPAN14 TSPAN18 TSPEAR TSPOAP1 TTBK2 TTC21B TTC23L TTC28 TTC3 TTC36 TTC39A TTC39C TTLL1 TTLL10 TTN TUB TXNDC12 UBAC2 UBE2D3 UBE2E1 UBE2Q1 UBE2R2 UBOX5 UBQLN1 UBXN7 UCKL1 UFL1 UGDH UMODL1 UNC45A UNC5B UNC5C UPK1A UQCRB URB1 USH2A USP12 USP2 USP3 USP30 USP6NL USP7 UST UXT VAC14 VASH1 VAV3 VCAN VIM VIPR1 VLDLR VPS13A VPS9D1 VSIG10L VWA8 WAC WARS2 WASF3 WASHC5 WDFY3 WDR86 WEE2 WLS WNT5A WT1 WWC2 WWC3 WWOX WWP1 WWTR1 XIAP XIRP2 XPC XXYLT1 YEATS2 YWHAH ZBED3 ZBED5 ZBTB1 ZBTB11 ZBTB20 ZBTB46 ZBTB47 ZBTB7C ZEB1 ZEB2 ZFAT ZFHX2 ZFHX4 ZFPM1 ZFPM2 ZFX ZFY ZGRF1 ZIC4 ZIM2 ZKSCAN7 ZMIZ1 ZMYM4 ZMYND10 ZNF114 ZNF133 ZNF197 ZNF213 ZNF22 ZNF232 ZNF277 ZNF30 ZNF32 ZNF337 ZNF341 ZNF350 ZNF385D ZNF407 ZNF433 ZNF436 ZNF45 ZNF451 ZNF460 ZNF474 ZNF497 ZNF503 ZNF516 ZNF528 ZNF529 ZNF561 ZNF566 ZNF571 ZNF630 ZNF649 ZNF652 ZNF667 ZNF674 ZNF687 ZNF710 ZNF775 ZNF790 ZNF793 ZNF878 ZNRF3 ZRANB2 ZSCAN16 ZSCAN5A ZSWIM8
Column: 12864_2024_11017_MOESM18_ESM.xlsx-Supplementary_Table_3-Name_Sense

Genes (1543): A1BG A2M A2ML1 AADACL2 ABCA9 ABCC5 ABHD15 ABR ACBD3 ACOXL ACSL3 ACSL6 ACTA2 ACTR3 ACVR2B ADAMTS19 ADAMTS9 ADAMTSL4 ADARB2 ADD3 ADGRA1 ADGRD1 ADGRF5 ADGRL1 ADGRL3 ADIPOQ ADIRF ADNP ADORA2A ADPGK AFAP1 AGAP2 AGBL1 AGBL4 AGBL5 ALDH1A2 ALDH1A3 ALDH1L1 ALG13 ALG14 ALKBH3 ALOX12 ANK2 ANKRD33B ANKRD34C ANKRD44 ANKRD65 ANO1 ANO3 AP1G2 AP4B1 APOA1 APOBEC3B AQP2 AQP4 AQP5 ARAP1 ARF4 ARHGAP15 ARHGAP26 ARHGAP28 ARHGAP29 ARHGAP31 ARHGAP42 ARHGAP44 ARHGAP5 ARHGEF17 ARHGEF18 ARHGEF19 ARHGEF2 ARHGEF26 ARHGEF3 ARHGEF35 ARHGEF4 ARHGEF7 ARMC2 ARMCX3 ARPP21 ARRDC1 ARRDC3 ARSD ASAH1 ASB15 ASB16 ASH1L ASIC4 ASMTL ASTN2 ATG10 ATOX1 ATP11A ATP13A4 ATP13A5 ATP1A1 ATP1B3 ATP2A1 ATP2B1 ATP2C2 ATP6V0E2 ATP6V1B1 ATXN1 ATXN2 ATXN7L3 B3GALT1 B3GALT5 B4GALT1 B4GALT4 BAALC BACE1 BACH1 BASP1 BAZ1A BAZ2B BBOX1 BCAN BCAR3 BCDIN3D BCL10 BCL2L1 BDNF BEAN1 BET1 BFSP2 BHLHE40 BICD1 BICRA BIRC6 BMAL2 BMF BMP7 BMP8B BNC2 BOK BRPF3 BRWD1 BSG BSN BTBD3 BTBD9 BTG3 BTNL2 BZW1 C10orf67 C10orf71 C10orf95 C1QTNF1 C1QTNF7 C1QTNF9 C1RL C1orf167 C2 C2CD4D C4A C4B C5orf34 C6orf47 C8orf34 CA3 CACNA1C CACNA1G CACNA2D1 CACNA2D3 CACTIN CADM2 CADM3 CALCRL CALHM6 CALML3 CAMTA1 CAMTA2 CAPS2 CARD11 CARD8 CARNMT1 CARS1 CASK CATIP CAVIN2 CBLL1 CBR1 CBR3 CCDC13 CCDC148 CCDC18 CCDC183 CCDC28A CCDC39 CCDC90B CCL3 CCN2 CCN5 CCND2 CCNT2 CCNY CD101 CD109 CD200R1L CD27 CD300LD CD44 CD63 CD81 CDC42 CDH18 CDH23 CDH8 CDK5R2 CDK6 CDKN2B CDYL CEACAM16 CEACAM19 CEBPB CELF2 CENPN CEP250 CERS3 CERS6 CFAP20DC CFAP418 CFAP44 CFAP61 CFLAR CFTR CHL1 CHMP1B CHMP3 CHN2 CHODL CHRM3 CIRBP CKMT2 CLASP1 CLCA4 CLDN10 CLEC12A CLIP1 CLN8 CLRN1 CLSTN2 CLYBL CNIH3 CNOT10 CNPY2 CNTFR CNTN4 CNTNAP2 COA6 COL16A1 COL18A1 COL4A2 COL5A1 CORO1A CPB2 CPEB1 CPNE8 CPVL CREB3L2 CRPPA CRTC3 CSMD2 CSNK1G2 CSRP1 CSRP3 CTBP1 CTNNA1 CTNNA2 CTXN2 CXXC4 CXXC5 CYLD CYP1B1 CYP2U1 CYP4A22 CYP51A1 CYYR1 DAAM2 DAB1 DACT3 DAOA DARS1 DBH DBX2 DCHS1 DCST1 DCTN1 DCUN1D2 DDC DDIT4L DDN DDX11 DDX39B DDX59 DENND3 DENND5B DENND6A DEPDC1 DEPTOR DGUOK DHDDS DHRS4 DIAPH1 DIAPH2 DIAPH3 DICER1 DIO2 DIP2C DIRAS3 DIS3L DLG1 DLG2 DLG3 DLG5 DLGAP1 DLGAP2 DLGAP4 DLX6 DMD DMTF1 DNAAF3 DNAH17 DNAH8 DNAJB8 DNAJC27 DNAJC9 DNMBP DNMT3L DNPEP DOCK4 DOCK8 DOCK9 DPP10 DPP9 DPYD DRC11 DRC4 DSCAM DSEL DSG1 DSG2 DST DTD1 DTNB DUT DYNLRB2 DYRK3 E2F8 EAF1 ECE1 EDNRB EDRF1 EEF1A1 EFCAB14 EFCAB6 EFHD2 EGFLAM EGFR EGLN3 EHBP1 EHD4 EHHADH EHMT2 EIF1AX EIF1B ELAVL4 ELF3 ELFN1 ELMO1 ELN ELOA ELOVL2 EMC1 EML2 EML4 EML6 ENO1 ENOX1 ENTPD1 ENTPD3 EP300 EPB41L1 EPB41L4A EPC1 EPCIP EPHA1 EPHA2 EPHA5 EPN2 EPS15 ERCC8 ERICH3 ERICH6 ESAM ETS1 ETV5 ETV7 EVA1A EVX1 EXD2 EXOC3 EXOSC10 EXTL3 EZR F10 F11 FABP6 FAF1 FAM131B FAM135A FAM13A FAM13B FAM167A FAM170B FAM181A FAM222A FAM3D FAM53B FAM78B FANK1 FARP1 FARSA FBXL19 FBXO34 FBXW7 FER1L6 FEZF1 FGD5 FGF10 FGF12 FGF13 FGF14 FHAD1 FIBCD1 FKBP14 FKTN FLG FLNB FLNC FLVCR2 FMNL1 FMR1 FNDC1 FOCAD FOSL2 FOXC2 FOXD1 FOXD2 FOXD3 FOXG1 FOXN3 FOXO6 FOXP1 FOXP4 FREM2 FRMD3 FRMD6 FRMPD3 FRMPD4 FRY FSIP2 FTCD FUT8 FZD10 G2E3 GABARAPL1 GABPB1 GABRG3 GALNT16 GAS6 GASK1B GATA2 GATA3 GATA6 GBX2 GCC2 GDF5 GDNF GEMIN7 GFOD1 GINS4 GK GLIS2 GLIS3 GLYCTK GNA14 GNAO1 GNAS GNG12 GOLGA4 GORAB GP6 GPAT4 GPC5 GPC6 GPR158 GPR50 GPRC5D GRAMD1A GREM1 GRHL3 GRID1 GRIK1 GRK3 GRM3 GRM5 GRM7 GRM8 GRPEL2 GRTP1 GSN GSTCD GTF2I GTF3C2 GYG2 H1-10 HACL2 HAND2 HAS2 HCFC1 HDAC11 HDAC2 HDAC4 HDAC9 HDHD5 HEATR3 HEBP1 HECW2 HELZ HERPUD2 HEXA HEXIM2 HEY2 HHATL HHIP HID1 HIF1A HILPDA HIPK1 HLA-DQB1 HLA-F HLCS HLTF HLX HM13 HMGA2 HMGN3 HMMR HNF1A HNF4A HOMER3 HORMAD2 HOXA10 HOXA11 HOXC13 HPN HS3ST5 HS6ST2 HSD11B1 HSD17B1 HSD17B3 HSDL2 HSPA12A HSPA2 HTR2A HTR3E HTR5A HTT HUNK HYI ICA1 ID2 IDH1 IDI2 IER3 IER5L IFNG IFT74 IGBP1 IGF2 IGF2BP2 IGFBP7 IGFL2 IGSF11 IGSF21 IGSF22 IL12A IL1R1 IL20RB IL21 IL21R IL6 IL6R ILRUN INHBA INKA2 INO80 INO80D INSYN1 INTS6 INTS6L INTS9 IPO9 IQCF5 IQCH IQCJ-SCHIP1 IRAG1 IRF1 IRS4 IRX4 ISM1 ITCH ITFG1 ITFG2 ITGA2 ITGA6 ITGA9 ITGB2 ITGB5 ITGB8 ITIH4 ITPK1 ITPKB ITPRIP JAKMIP2 JAKMIP3 JARID2 JAZF1 JDP2 JMJD1C JRKL KANSL1 KANSL1L KAZN KBTBD11 KCNAB1 KCND3 KCNH7 KCNIP1 KCNIP2 KCNJ2 KCNJ6 KCNK15 KCNMA1 KCNMB2 KCNQ1 KCNQ2 KCNQ5 KCTD21 KDM4A KHDC1 KIAA1614 KIAA1671 KIAA2012 KIF1C KIF23 KIF25 KIF26B KIF5C KIF9 KIRREL3 KIZ KLC2 KLC4 KLF3 KLHL30 KLHL6 KLRK1 KMT2A KMT2E KRABD1 KRT10 KRT7 KRT73 KTN1 L1CAM L3MBTL2 L3MBTL4 LACTB2 LAMA4 LAMA5 LAMC1 LAMP5 LAMTOR5 LANCL1 LARGE1 LARS2 LATS2 LBX1 LBX2 LCMT1 LCT LDLRAD4 LEF1 LEMD1 LENG8 LGALS8 LGR4 LHFPL3 LHX5 LIF LIFR LILRB1 LIMD1 LIMS1 LIN28B LINGO1 LIPC LIPE LIX1 LIX1L LMCD1 LMF1 LMLN LMNTD2 LMO7 LMX1A LNX1 LOXL1 LPGAT1 LPP LRP1 LRP4 LRRC2 LRRC3B LRRC52 LRRC7 LRRTM4 LSAMP LURAP1L LY86 LYPLAL1 LYST LZTS1 MACC1 MACROD2 MADCAM1 MADD MAFA MAGEA4 MAGEA8 MAGI1 MAGI2 MAL2 MALT1 MAMDC2 MAP3K14 MAP3K20 MAP3K4 MAP3K5 MAP4K1 MAPK10 MAPKAPK5 MAPRE3 MAPT MARCHF11 MAST3 MAST4 MATN1 MBNL1 MCCC1 MCF2L MCHR2 MCM3AP MCM8 MCPH1 MCTP1 MDC1 MDN1 MECOM MED4 MED8 MEF2C MEIS1 MELTF MGAT3 MIA2 MID1IP1 MIF MIS18A MKLN1 MKNK1 MKX MLIP MME MMEL1 MMP2 MMP25 MMP9 MNX1 MORC1 MORC2 MORF4L2 MPPED2 MPRIP MRAP MRGPRF MRGPRG MRPL20 MRPL23 MRPS9 MRTFA MSANTD2 MSC MTMR3 MTOR MTUS2 MUC12 MUC5B MYADM MYB MYCBP2 MYCL MYG1 MYL12A MYL12B MYL6B MYLK MYO16 MYO18B MYO1B MYO3B MYOCD MYOM3 MYOZ3 MYRF MYT1L MZF1 NAALADL2 NADK2 NALCN NAPA NARF NAV2 NCAM1 NCBP2 NCF4 NCKAP5 NCOA7 NDFIP2 NDNF NDP NDST1 NDUFB2 NDUFV2 NEBL NECTIN1 NECTIN3 NECTIN4 NEURL1 NEUROG2 NEXN NFIA NFYC NGF NGFR NHERF1 NHS NIFK NINJ2 NKTR NKX2-1 NKX2-2 NLGN1 NLGN4Y NMBR NNT NOP14 NOP53 NPAS2 NPHP3 NPSR1 NPY2R NQO2 NR2F1 NR2F2 NREP NRG3 NRSN2 NRXN2 NTM NTRK3 NUCB1 NUP153 NUTM2A NUTM2B NXT1 OBI1 OBSCN OCIAD1 ODF2 OGFR OIP5 OOEP OPA1 OR2A1 OSBPL10 OSGEPL1 OSTM1 OSTN OTUD6B OTX2 OVCH1 OVOL1 OXCT1 OXR1 P3H2 P4HA2 P4HA3 PABPC1L2B PABPC4 PABPC5 PACRG PALLD PAN3 PANK1 PANK2 PAPLN PAPPA PAQR5 PAQR9 PARD6G PARM1 PARP11 PAX8 PAXBP1 PAXIP1 PBX1 PCBP1 PCBP3 PCCA PCDH9 PCED1B PCF11 PCOLCE PCSK6 PCYT1B PDC PDCD4 PDE11A PDE2A PDE3A PDE4B PDE6B PDE9A PDK4 PDLIM7 PDYN PDZRN3 PEF1 PENK PEX5L PFN2 PGM5 PGR PHACTR2 PHACTR3 PHC2 PHEX PHKA1 PHKA2 PHLDA1 PHOX2B PIGO PIK3C2B PIK3CD PINK1 PITPNA PITPNM2 PITRM1 PITX1 PIWIL4 PKD1L1 PKIA PKN2 PKP4 PLA2G4C PLA2G4E PLBD1 PLCB2 PLCE1 PLCG1 PLCH1 PLCL2 PLCXD2 PLPPR5 PLS1 PLS3 PLSCR5 PLXNB3 POC1B POLH POPDC1 POT1 POTEF POTEH POU2F2 POU6F2 PPEF1 PPFIA2 PPIC PPM1F PPP1R12A PPP1R14B PPP1R15B PPP1R26 PPP1R35 PPP1R9A PPP3CB PPP4R1 PRC1 PRDM6 PRDM8 PRDX6 PRICKLE2 PRKAG1 PRKAG2 PRKAR1B PRKAR2A PRKAR2B PRKCA PRKCE PRKCH PRKCQ PRKCZ PRKG1 PRKG2 PRKX PRMT5 PROSER2 PROX1 PRPF31 PRPH PRR29 PRR7 PRRT3 PRRX2 PSD2 PSG8 PSMA3 PSMB8 PSMD6 PSMG3 PSPC1 PTCHD1 PTGES2 PTOV1 PTPRD PTPRG PTPRJ PTPRK PTPRN2 PTPRT PVR PXN PXT1 PYCARD R3HDML RAB11B RAB33B RAB5C RABGAP1L RAD21 RAD51 RAET1E RAI1 RALGPS2 RALY RAMP2 RAP2C RAPGEF4 RARA RASAL2 RASGRF2 RASSF1 RASSF8 RBM15 RBM25 RBM26 RBM38 RBM5 RBMS3 RBPMS RCC2 RCCD1 RDH10 REPIN1 RERE RERG RETREG1 RFX5 RGMB RGPD4 RGS5 RHOQ RHOXF1 RHPN1 RIOK2 RIPOR3 RMDN2 RMP64 RNASEH2B RNF103 RNF157 RNF185 RNF186 RNF207 RNF213 RNF217 RNF32 RNF43 ROPN1L ROR1 RORA RORB RPH3AL RPS6KA2 RPS6KB2 RRM1 RTCA RUFY1 RUNDC3A RUNX2 RUNX3 RUSC1 RUVBL1 RXYLT1 SACK1A SACK1C SACS SAMD12 SAMSN1 SAP30L SAPCD1 SATB1 SATB2 SBF2 SBNO1 SCAMP1 SCAND3 SCEL SCG5 SCN1A SCN9A SCOC SCP2D1 SCTR SCUBE1 SDAD1 SDCBP2 SDK1 SEC23A SEC24B SEC62 SEMA3B SEMA3F SEMA5A SEMA6A SEPSECS SEPTIN4 SERTAD3 SERTAD4 SETD4 SEZ6L SFTPD SGMS1 SGMS2 SGO1 SGSM3 SH3BP5 SH3PXD2A SH3RF3 SHANK2 SHROOM3 SIAH2 SIDT1 SIGLEC10 SIM1 SIPA1L1 SIRPG SIX3 SKAP1 SLC12A5 SLC12A9 SLC14A2 SLC16A1 SLC16A12 SLC18A2 SLC1A2 SLC24A3 SLC25A21 SLC25A25 SLC25A30 SLC25A34 SLC25A48 SLC25A5 SLC26A4 SLC26A5 SLC28A2 SLC2A9 SLC35F3 SLC38A2 SLC39A12 SLC41A3 SLC44A4 SLC4A8 SLC5A4 SLC6A1 SLC6A12 SLC6A17 SLC7A11 SLC7A14 SLC8A1 SLC9A3 SLC9A9 SLCO4A1 SLCO5A1 SLFNL1 SLIT1 SLIT3 SMAD1 SMAD5 SMARCA5 SMARCAL1 SMG7 SMIM10L2B SMIM15 SMYD3 SNAI3 SNAP25 SNAP47 SNCA SNED1 SNRK SNTG2 SNX10 SNX9 SOCS2 SORCS3 SORL1 SOX21 SOX5 SOX9 SP2 SPACA6 SPAG5 SPART SPATA13 SPATA17 SPATA3 SPCS3 SPIN4 SPINT1 SPNS2 SPON1 SPRY4 SPTBN1 SRD5A3 SREBF2 SRGAP2 SRGAP3 SRI SRRM2 SSBP3 SSTR5 ST3GAL3 ST3GAL5 ST3GAL6 ST7 ST8SIA6 STAG2 STARD13 STARD4 STARD7 STAT4 STAU2 STEAP2 STEAP3 STIM1 STIM2 STK24 STK32A STPG2 STPG3 STX18 STXBP5 SUCLA2 SUGCT SUPT4H1 SV2C SYBU SYN3 SYNE1 SYNGAP1 SYNM SYNPO2L SYNPR SYP SZT2 TAB2 TAB3 TACR3 TAF1A TAGAP TANK TAPT1 TAT TAX1BP1 TBC1D22A TBC1D26 TBC1D8 TBL1XR1 TBX18 TBX2 TBX3 TBX5 TCEAL3 TCERG1L TCF4 TDRKH TEDC2 TESC TET2 TEX26 TEX36 TFAP2A TFAP2E TFPI TGFB2 TGFB3 THAP7 THAP9 THBS1 THBS3 THBS4 THEM5 THOC3 THOC7 THRB THSD4 THUMPD3 THY1 TIAM1 TICAM2 TINAG TIPARP TLR8 TM4SF1 TM4SF19 TMC3 TMCC2 TMCO1 TMEFF2 TMEM108 TMEM132D TMEM139 TMEM147 TMEM202 TMEM212 TMEM220 TMEM254 TMEM26 TMEM44 TMEM51 TMEM72 TMEM82 TMEM92 TMEM9B TMLHE TMPO TMSB15B TMX4 TNFRSF10A TNFRSF14 TNK2 TNS1 TOB1 TONSL TP73 TPBGL TPM1 TPRG1 TPT1 TRAF3IP2 TRAM2 TRAPPC12 TRDN TRHDE TRIM31 TRIM52 TRIM67 TRIM7 TRMT2B TROAP TRPC7 TRPM2 TSBP1 TSC22D1 TSHZ3 TSKU TSPAN14 TSPAN18 TSPEAR TSPOAP1 TTBK2 TTC21B TTC23L TTC28 TTC3 TTC36 TTC39A TTC39C TTLL1 TTLL10 TTN TUB TXNDC12 UBAC2 UBE2D3 UBE2E1 UBE2Q1 UBE2R2 UBOX5 UBQLN1 UBXN7 UCKL1 UFL1 UGDH UMODL1 UNC45A UNC5B UNC5C UPK1A UQCRB URB1 USH2A USP12 USP2 USP3 USP30 USP6NL USP7 UST UXT VAC14 VASH1 VAV3 VCAN VIM VIPR1 VLDLR VPS13A VPS9D1 VSIG10L VWA8 WAC WARS2 WASF3 WASHC5 WDFY3 WDR86 WEE2 WLS WNT5A WT1 WWC2 WWC3 WWOX WWP1 WWTR1 XIAP XIRP2 XPC XXYLT1 YEATS2 YWHAH ZBED3 ZBED5 ZBTB1 ZBTB11 ZBTB20 ZBTB46 ZBTB47 ZBTB7C ZEB1 ZEB2 ZFAT ZFHX2 ZFHX4 ZFPM1 ZFPM2 ZFX ZFY ZGRF1 ZIC4 ZIM2 ZKSCAN7 ZMIZ1 ZMYM4 ZMYND10 ZNF114 ZNF133 ZNF197 ZNF213 ZNF22 ZNF232 ZNF277 ZNF30 ZNF32 ZNF337 ZNF341 ZNF350 ZNF385D ZNF407 ZNF433 ZNF436 ZNF45 ZNF451 ZNF460 ZNF474 ZNF497 ZNF503 ZNF516 ZNF528 ZNF529 ZNF561 ZNF566 ZNF571 ZNF630 ZNF649 ZNF652 ZNF667 ZNF674 ZNF687 ZNF710 ZNF775 ZNF790 ZNF793 ZNF878 ZNRF3 ZRANB2 ZSCAN16 ZSCAN5A ZSWIM8
Column: 12864_2024_11017_MOESM18_ESM.xlsx-Supplementary_Table_3-Id_Sense

Genes (110): ADORA2A ARHGAP5 ARRDC1 ATP1A1 B4GALT1 BACE1 BCAR3 CARD8 CBLL1 CD27 CD63 CLN8 CNPY2 COA6 CPNE8 DBH DHRS4 DNMBP DNMT3L EIF1B ELOA ELOVL2 EPB41L4A EXOC3 FGD5 FOXN3 GABPB1 GAS6 GATA6 GEMIN7 GRTP1 HAND2 HERPUD2 HEXIM2 HEY2 HHIP HLA-F HNF1A HNF4A HSD11B1 HSD17B1 ICA1 IDH1 ILRUN IRF1 KANSL1 KIF9 KLHL6 KRT10 KTN1 LAMA5 LDLRAD4 MAPKAPK5 MRPL20 MTMR3 MZF1 NAPA NARF NINJ2 NNT NQO2 NR2F1 OGFR OTUD6B PAN3 PAQR9 PAX8 PCBP1 PDCD4 PINK1 PITPNA PPP1R14B PRKAG2 PSMA3 PSMB8 PSMG3 PVR PXN RAB11B RAB33B RALGPS2 RALY RARA RASSF1 RPH3AL SEPTIN4 SGMS2 SH3BP5 SIAH2 SLC25A5 SNX10 ST3GAL6 STIM2 THAP7 THUMPD3 TIPARP TMEM220 TOB1 TRIM52 UBQLN1 UGDH URB1 USP30 WAC WWP1 ZBTB11 ZNF407 ZNF503 ZNF687 ZSCAN16
Column: 12864_2024_11017_MOESM18_ESM.xlsx-Supplementary_Table_7-Name_Sense; 12864_2024_11017_MOESM18_ESM.xlsx-Supplementary_Table_7-ID_Sense

Genes (696): A1BG A2M ABCA9 ABHD15 ACBD3 ACSL3 ACSL6 ACTA2 ACTR3 ADAMTS9 ADAMTSL4 ADD3 ADGRD1 ADGRF5 ADIRF ADNP ADPGK AGBL5 ALDH1A2 ALDH1A3 ALDH1L1 ALG13 ALG14 ALKBH3 AP1G2 AP4B1 APOA1 AQP4 ARAP1 ARF4 ARHGAP15 ARHGAP29 ARHGAP31 ARHGAP42 ARHGEF17 ARHGEF18 ARHGEF19 ARHGEF2 ARHGEF26 ARHGEF3 ARHGEF7 ARMCX3 ARRDC3 ARSD ASAH1 ASMTL ATG10 ATOX1 ATP11A ATP1B3 ATP2B1 ATP6V0E2 ATXN2 ATXN7L3 BAALC BACH1 BASP1 BBOX1 BCDIN3D BCL10 BCL2L1 BET1 BHLHE40 BICRA BIRC6 BOK BRWD1 BSG BTBD3 BTG3 BZW1 C1QTNF1 C1RL C2 C4A C4B C6orf47 CACTIN CALHM6 CAMTA1 CARNMT1 CASK CAVIN2 CBR1 CCDC28A CCDC90B CCL3 CCN2 CCNY CD44 CD81 CDC42 CDH23 CDYL CEBPB CELF2 CENPN CEP250 CFLAR CFTR CHMP1B CHMP3 CHN2 CIRBP CLASP1 CLDN10 CLEC12A CLIP1 CLYBL CNIH3 CNOT10 CNTFR CNTN4 COL18A1 COL5A1 CORO1A CPB2 CPVL CREB3L2 CRPPA CRTC3 CSNK1G2 CSRP1 CTBP1 CTNNA1 CXXC5 CYLD CYP1B1 CYP4A22 CYP51A1 CYYR1 DARS1 DCHS1 DCTN1 DDC DDX11 DDX39B DDX59 DENND5B DEPTOR DGUOK DHDDS DIAPH2 DICER1 DIRAS3 DIS3L DLG1 DLGAP4 DMD DMPK DNAJC9 DNPEP DOCK8 DPP9 DPYD DSG2 DST DTD1 DTNB DUT EAF1 ECE1 EDNRB EEF1A1 EFCAB14 EFHD2 EGFR EHBP1 EHD4 EHHADH EIF1AX ELF3 ELFN1 ELMO1 ELN EMC1 EML2 EML4 ENO1 ENTPD1 EP300 EPB41L1 EPC1 EPHA1 EPS15 ERCC8 ESAM ETS1 ETV5 EVA1A EXD2 EXOSC10 EXTL3 EZR F10 F11 FAF1 FAM135A FAM13A FAM13B FARP1 FARSA FBXO34 FBXW7 FLNB FLVCR2 FMR1 FOSL2 FOXP4 FREM2 FRMD6 FTCD GABARAPL1 GASK1B GCC2 GK GLYCTK GNA14 GNAO1 GNAS GNG12 GOLGA4 GORAB GPAT4 GPC6 GRAMD1A GRID1 GRM8 GSN GTF2I GTF3C2 GYG2 H1-10 HACL2 HCFC1 HDAC2 HDAC9 HDHD5 HEATR3 HEBP1 HECW2 HELZ HEXA HID1 HIF1A HILPDA HIPK1 HLA-DQB1 HLCS HLTF HLX HM13 HMGN3 HPN HSDL2 HSPA2 HTT HYI ID2 IER3 IER5L IFT74 IGBP1 IGFBP7 IL1R1 IL6R INO80 INTS6 IPO9 IQCJ-SCHIP1 ISM1 ITCH ITFG1 ITFG2 ITGA5 ITGB2 ITGB5 ITIH4 ITPK1 ITPRIP JAKMIP2 JAZF1 JDP2 JMJD1C KAZN KCNMA1 KCTD21 KDM4A KIF1C KIZ KLC2 KLC4 KLF3 KMT2A KRT7 L1CAM L3MBTL2 L3MBTL4 LACTB2 LAMA4 LAMC1 LAMTOR5 LANCL1 LARGE1 LARS2 LATS2 LCMT1 LENG8 LGALS8 LGR4 LIFR LILRB1 LIMS1 LIPC LIX1L LMCD1 LMF1 LMNTD2 LMO7 LNX1 LOXL1 LPP LRP1 LRRC2 LURAP1L LY86 LYPLAL1 LYST MADD MAL2 MALT1 MAP3K14 MAP3K20 MAP3K4 MAP3K5 MAP4K1 MAPRE3 MAST4 MBNL1 MCCC1 MCM3AP MCPH1 MCTP1 MDC1 MDN1 MED4 MED8 MEF2C MIA2 MID1IP1 MIF MIS18A MKLN1 MKNK1 MLIP MME MMP2 MMP9 MORC2 MORF4L2 MPRIP MRGPRF MRPL23 MRPS16 MRPS9 MRTFA MSC MYCBP2 MYCL MYG1 MYL12A MYL12B MYL6B MYLK MYO16 MYO1B NADK2 NAV2 NCAM1 NCBP2 NCF4 NCKAP5 NDFIP2 NDST1 NDUFB2 NDUFV2 NECTIN3 NEXN NFYC NGFR NHERF1 NIFK NKTR NOP14 NOP53 NPHP3 NR2F2 NREP NUCB1 NXT1 OCIAD1 ODF2 OSTM1 OXR1 P3H2 P4HA2 PABPC4 PACRG PANK1 PANK2 PARD6G PARP11 PAXBP1 PAXIP1 PCCA PCED1B PCF11 PCOLCE PCSK6 PDE2A PDE4B PDE9A PDK4 PDLIM7 PEF1 PFN2 PGM5 PHC2 PHKA2 PHLDA1 PIGO PIK3CD PKN2 PKP4 PLA2G4C PLBD1 PLCB2 PLCG1 PLCL2 PLCXD2 PLS1 PLS3 POT1 PPIC PPP1R12A PPP1R15B PPP1R26 PPP1R35 PPP3CB PPP4R1 PRDX6 PRICKLE2 PRKAG1 PRKAR1B PRKAR2A PRKAR2B PRKCA PRKCE PRKCH PRKCZ PRKX PRMT5 PROSER2 PRPF31 PSMD6 PTGES2 PTOV1 PTPRG PTPRJ PTPRK PTPRN2 PYCARD RAB5C RABGAP1L RAD21 RAI1 RAMP2 RAP2C RAPGEF4 RASGRF2 RASSF8 RBM25 RBM26 RBM38 RBM5 RBPMS RCC2 RCCD1 RDH10 REPIN1 RERG RETREG1 RFX5 RGMB RGS5 RHOQ RIOK2 RIPOR3 RMDN2 RMP64 RNASEH2B RNF103 RNF185 RNF213 RNF217 RNF43 ROPN1L RORA RPS6KA2 RPS6KB2 RRM1 RTCA RUFY1 RUVBL1 RXYLT1 SAMSN1 SAP30L SCAMP1 SCG5 SCOC SDAD1 SDCBP2 SEC23A SEC62 SEMA3B SEMA3F SEPSECS SERTAD3 SFTPD SGMS1 SGSM3 SHANK2 SHROOM3 SIPA1L1 SKAP1 SLC12A9 SLC16A1 SLC1A2 SLC25A25 SLC25A30 SLC25A34 SLC2A9 SLC38A2 SLC41A3 SLC5A4 SLC6A1 SLC6A12 SLC8A1 SLC9A9 SMAD1 SMAD5 SMARCA5 SMARCAL1 SMIM15 SMYD3 SNAI3 SNAP47 SNED1 SNRK SNX9 SOCS2 SORL1 SPAG5 SPART SPATA13 SPCS3 SPIN4 SPNS2 SPRY4 SPTBN1 SRD5A3 SREBF2 SRGAP2 SRI SRRM2 SSBP3 ST3GAL3 ST3GAL5 ST7 ST8SIA6 STAG2 STARD13 STARD4 STARD7 STAT4 STAU2 STEAP3 STIM1 STK24 STX18 SUCLA2 SUGCT SUPT4H1 SYBU SYNM TAB2 TAB3 TAGAP TANK TAPT1 TAT TAX1BP1 TBC1D22A TBC1D8 TBX2 TBX3 TCF4 TESC TFPI TGFB3 THBS1 THBS3 THOC3 THOC7 THRB THSD4 THY1 TLR8 TM4SF1 TMCO1 TMEM139 TMEM147 TMEM254 TMEM44 TMEM82 TMEM92 TMEM9B TMLHE TMPO TMX4 TNFRSF14 TNK2 TONSL TPM1 TPRG1 TPT1 TRAF3IP2 TRAPPC12 TSC22D1 TSHZ3 TSKU TSPAN14 TSPAN18 TTC21B TTC3 TTC39C TTLL1 TXNDC12 UBAC2 UBE2D3 UBE2E1 UBE2Q1 UBE2R2 UBOX5 UCKL1 UNC45A UQCRB USH2A USP12 USP3 USP6NL USP7 UXT VAC14 VAV3 VIM VIPR1 VPS9D1 VWA8 WASHC5 WLS WWC2 WWC3 WWOX XPC XXYLT1 YEATS2 YWHAH ZBED3 ZBED5 ZBTB47 ZFPM1 ZNF133 ZNF22 ZNF30 ZNF32 ZNF337 ZNF350 ZNF385A ZNF451 ZNF528 ZNF561 ZNF790 ZNRF3 ZRANB2 ZSWIM8
Column: 12864_2024_11017_MOESM18_ESM.xlsx-Supplementary_Table_8-Gene_ID; 12864_2024_11017_MOESM18_ESM.xlsx-Supplementary_Table_8-Gene_name

Paper: PMC11603882 (part 2 of 3)
